Paper: PMC8348117
Source: Rummagene, which extracts columns of genes from supplementary tables. Genes are given as human symbols even where the study used another organism, and not in the table's order.

Column: ijms-22-08325.nxml--Assembly_Factors
Caption: pathological variants in both are the cause of sporadic and maternally inherited mitochondrial disease (**Table 7**)  Complex V subunits and assembly factors with function, associated clinical phenotypes, and references. Adapted from [74,133]MT-ATP6MT-ATP8MT-ATP6/8overlap regionATP5F1AATP5F1DATP5F1EAssembly FactorsATPAF1ATPAF2TMEM70
Genes (20): CMC1, COA7, COX10, COX11, COX15, COX16, COX17, COX18, COX19, COX20, FASTKD2, HIGD2A, LRPPRC, PET100, PET117, PNKD, SCO1, SCO2, SURF1, TACO1

Column: ijms-22-08325.nxml--Subunits
Genes (8): ATP5F1A, ATP5F1D, ATP5F1E, ATPAF1, ATPAF2, MT-ATP6, MT-ATP8, TMEM70
